Paper: PMC10282130
Source: Rummagene, which extracts columns of genes from supplementary tables. Genes are given as human symbols even where the study used another organism, and not in the table's order.

Column: DataSheet_2.xlsx-Supplementary_Table_8-Supplementary_Table_8_Genetic_variants_included_in_drug-target_analyses_for_each_region; DataSheet_2.xlsx-Supplementary_Table_10-Unnamed_1
Caption: Click here for additional data file
Genes (5): APOB, CETP, HMGCR, NPC1L1, PCSK9
